Paper: PMC8270967
Source: Rummagene, which extracts columns of genes from supplementary tables. Genes are given as human symbols even where the study used another organism, and not in the table's order.

Column: 41419_2021_3973_MOESM4_ESM.xlsx-Table_S6-Unnamed_1
Caption: We speculate that CCNB1 promotes P53 protein ubiquitination through the E3 ligase CCNB1IP1 (Table **S7**)  Supplementary table S7
Genes (544): RICTOR FANCG KMT2C RNF26 TRIM32 ZC3HC1 FBXO21 CCNB1IP1 GRWD1 ARIH2 AMBRA1 BABAM2 GZF1 ZBTB11 RNF213 BRCA1 KCTD5 ARIH1 HDAC4 RNF32 UBR2 TAF5L FBXL5 FBXL4 MIB1 RNF113A WDR3 FAAP24 PIAS2 TRIM43 GNB2 SALL2 SART1 KLHL10 PJA2 ZMIZ1 FBXO42 WDSUB1 RNF133 KLHL24 KLHL1 DCAF11 KATNB1 FBXO31 PRKN FBXO48 CRYAB PPIL2 SMURF2 DTX3L TRIM38 RNF167 ZEB2 TRIM11 FBXL19 LZTR1 PDZRN4 RNFT1 RNF24 RAE1 SPAG16 LRSAM1 RNF43 RNF41 NACC1 RNF139 TRIM31 HERC6 PCGF6 TNFAIP3 TRIM8 DCAF8 PEX10 SHPRH RNF222 TRIM63 UBE3C PLRG1 GAN WWP2 PHF7 CREBBP KCTD10 RNF144A PEX12 RNF11 TRIM40 KLHL27 TRIM27 RNF215 TMF1 WDR26 SPOPL RFPL1 RNF168 FEM1B RFPL3 SH3RF3 G2E3 IBTK RAPSN TEP1 PCMTD1 TRAF4 KAT2B FANCE ITCH CBX8 CISH TRIM6 RAG1 FBH1 NOSIP ZMYND8 DNAAF10 TRIM68 ABTB3 RNF141 CADPS2 TRIM60 ASB6 UBR5 TRIM3 TRIM10 TRAIP TRIM7 FANCF PDLIM2 LNX1 RNF128 FBXL12 FBXO5 OBI1 BTBD1 RNF130 MYLIP DCAF13 MID2 NSMCE2 WDR82 PHC1 PHIP RNF20 WSB2 RAD18 SCAF11 EED ERCC8 TAF5 BIRC3 RNF148 WDR1 TRIM5 HECTD3 KLHL5 DTL ATG16L1 HLTF RNF122 KCMF1 CBL FBXO39 RNF207 FBXW7 SOCS7 RNF40 AURKA RHOBTB2 RAB40AL SEL1L WDTC1 MID1 DZIP3 TRIM21 TRIM52 RNF44 FANCC BRWD1 RNF115 TRIM45 UBR1 TRAF3IP2 RNF180 HECTD2 TRIM9 KLHL17 PCMTD2 SMU1 RNF138 DCAF6 CBLL1 TRIM62 PWP2 RABGEF1 STRN4 RNF175 STAMBP WDR37 SOCS5 SH3RF2 KDM2A PDZRN3 RACK1 AREL1 KEAP1 LONRF2 FANCA PCGF5 KLHL31 TBL3 FBXO25 FANCM HERC5 MIB2 RBSN FBXL2 RNF144B CNOT4 TRIM17 EML6 NEURL3 SPSB2 ELOA RNF223 TRIM73 ASB1 RNF187 WDR12 PEX7 PCGF2 ENC1 FBXO7 SALL1 IRAK4 RNF6 RBBP6 TBL1Y ZMIZ2 DTX2 RNF151 RNF170 PAFAH1B1 PML COP1 TRIM65 RNF181 WDHD1 FBXO3 TRIM4 KLHL3 FANCB RNF145 SEH1L RNF166 HERC3 PRPF4 MGRN1 ABTB1 RCBTB1 MEX3C TRIM58 ASB2 TRIM37 WDR89 NEURL1B LNX2 XIAP KLHL4 SKIC8 TRIM74 RNF39 CBLL2 UNKL FBXO24 SPSB1 GNB5 KAT2A RNF169 SPSB3 PWP1 KCTD11 TRIM48 RNF31 WDR33 AURKB WDR5 GEMIN5 RNF135 GNB3 SOCS6 KCTD6 IRF2BP1 RNF25 NEDD4L TRIM59 FBXO45 RBBP4 UBE4A CCNF RFPL4B NEDD4 RFPL2 THOC3 ZNF219 RING1 SYTL4 EIF3I FBXW4 WDR83 RC3H2 RNF2 CBX4 TTC3 FBXO10 TRIM61 BARD1 BRCC3 FEM1C TLE2 PCGF3 TRIM55 FBXL3 TRIM33 SMURF1 ZBTB16 TRAF6 BCL6B MNAT1 RNF146 RNF114 RNF111 MED8 HERC2 PEX2 SIAH1 UHRF1 ARK2C CSTF1 CKS1B HECW2 UHRF2 RC3H1 RNF149 HECTD1 RNF14 PELI2 FBXL6 SPSB4 TRIM35 RBBP7 RBBP5 RASD2 FBXO8 UCHL1 PHF14 TRIM41 FBXO44 TRIM69 TRIM25 PIAS1 APAF1 NLE1 PIAS3 WDR6 AMFR MKRN3 FBXO17 BMI1 RHOBTB1 ZMYND11 RNF13 HSPA8 RNF19A KLHL25 CDC20 RNF103 IRAK1 RNF150 GNB1 MKRN2 FBXL17 WDR47 FEM1A OSTM1 MYCBP2 FBXO9 WDR48 CBLC TRIM46 UBOX5 RNF8 AAMP RNF121 TRIML1 TRAF2 PHRF1 FBXO4 DTX4 ZER1 ZBTB46 FBXW11 FBXO41 TRIM50 UBE3B DTX1 RNF224 FBXL14 EML5 TLE1 FZR1 SOCS1 TRIM47 WSB1 TRIM64B TRPC4AP TRIM22 BIRC2 EIPR1 FBXL8 CIAO1 KCTD21 NEURL1 TBL1X SEC13 AIRE KLHL20 ECT2L UBE2D1 NSMCE1 PHF21A FBXL20 TBL1XR1 ZNF182 DCAF12 TLE3 TRIM71 SIAH2 VPS18 FBXO15 TRIM2 KDM2B SOCS3 CORO7 ZBTB8A HACE1 BFAR HECW1 NFX1 SEC31B FBXL22 FUS DCAF7 LITAF TRIM49 RNFT2 BAZ1B TRIM49B RPH3AL IRF2BPL HERC4 FANCL CDCA3 FBXW5 PJA1 MLST8 VHL DDB2 ABTB2 WDR77 DCAF1 RNF216 SH3RF1 MALT1 MEX3D SNRNP40 TRIM26 TRIM54 BIRC7 TRAF3 HERC1 TULP4 KCTD13 TRIM23 RNF113B MTMR8 PLAA TRIM36 KLHL7 ZFP91 FAAP100 NUP43 RWDD3 RBCK1 TRIM15 FBXO33 FBXW9 NHLRC1 RNF7 TRIM64C CRBN RBX1 MAP3K1 PCGF1 TRIM13 RNF10 RFPL4A TRIM72 TRAF5 FBXO6 RANBP2 FBXW2 RNF123 PAAF1 FBXO16 ZNF648 DCAF10 FBXW12 PRPF19 FBXL7 TRIM67 WDR5B DTX3 TNFAIP1 CBLB FBXO11 TRIM56 RNF157 RNF125 UBR4 RLIM LRWD1 CHFR PIAS4 PRC1 FBXW8 RNF126 BRAP RNF4 BUB3 FBXL18 TRIP12 TRIM34 GTF3C2 ASB8

Column: 41419_2021_3973_MOESM3_ESM.xlsx-Sheet1-Supplementary_table_S6_Transcription_factors_prediction_of_WDR4
Caption: only MYC as the key transcription factor regulating WDR4 expression (Fig. 5A and Table **S6**)  Supplementary table S6
Genes (28): MAFF USF1 EED GABPA YY1 ATF3 NRF1 MXI1 ELF1 CREB1 POLR2A BRCA1 CTCF MAZ EZH1 JUN USF2 FOXA2 SIN3A SUZ12 STAG1 RAD21 FOSL2 MYC MAX TBP ATF1 TAF1

Column: 41419_2021_3973_MOESM3_ESM.xlsx-Sheet1-Unnamed_1
Caption: only MYC as the key transcription factor regulating WDR4 expression (Fig. 5A and Table **S6**)  Supplementary table S6
Genes (154): ZNF24 SMARCA4 MEIS2 THAP1 ZNF207 SMAD5 ZBTB33 HCFC1 TAL1 ZKSCAN1 CC2D1A SMC3 ZBTB40 RUNX3 BHLHE40 ZHX1 MAX FOXK2 CREM ZNF217 RFX5 RNF2 NFRKB RBM25 NR2F1 RAD21 KLF5 RBBP5 ZNF384 TBP ZNF639 ETS1 TBL1XR1 FUS NR3C1 USF2 SMARCE1 EP300 FOS HNRNPL HNRNPUL1 PHF8 SREBF1 TAF7 PHF21A BCOR NFYB FIP1L1 XRCC5 BACH1 EP400 SMAD1 GABPA KDM5A MBD2 TCF12 CTBP1 GATA4 EHMT2 ATF3 E4F1 HDAC2 PHF20 ZNF282 SOX13 GATAD2B USF1 PML SREBF2 PBX3 DPF2 SIN3B BRD4 ZBTB2 RBM22 CHD1 NFE2L2 ZBTB7A ZNF184 CREB3L1 SMARCA5 CDC5L GATA1 MYC MTA3 CREB1 MTA1 E2F6 SIN3A PCBP1 RBM39 U2AF1 PRPF4 ESRRA NFATC3 ZFX ZNF143 KDM5B PRDM10 YY1 ELK1 NFE2 KDM4A GATA2 REST RUNX1 ZBTB7B E2F1 ZNF687 CBX1 MGA ZNF592 ZNF263 NR2C1 EGR1 NFIC ARID2 MYCN EBF1 SAP30 IKZF2 TRIM28 GATA3 SKI RELB TAF15 RB1 L3MBTL2 RBM34 SPI1 SRF ASH2L TRIM22 ATF7 SKIL BCL3 CLOCK ZNF579 JUND IRF3 RFX1 MXI1 MTA2 TAF9B EZH2 IRF2 MNT SP1 RXRA GABPB1 ARNT UBTF SOX6 MLLT1

Column: 41419_2021_3973_MOESM3_ESM.xlsx-Sheet1-Unnamed_2
Caption: only MYC as the key transcription factor regulating WDR4 expression (Fig. 5A and Table **S6**)  Supplementary table S6
Genes (97): GCM1 NR2C2 TBX21 SP4 CREB3 NR3C1 NEUROD1 NHLH1 MYCN MYOG TFAP2B NR2F2 SOX3 SOX6 NFE2 TBX1 CTCF HES7 NFYA FOXA1 HES1 HNF4G TBX5 NFIX ZNF423 NFYB TBX4 GLIS3 GLI2 PBX3 NFKB1 PRRX2 MYC KLF14 ASCL1 E2F4 HEY1 NFKB2 MXI1 TBR1 PDX1 EGR3 XBP1 TBX15 SOX2 ESR1 HIF1A EOMES PPARG TBX2 ZNF263 SP8 KLF9 PAX5 SPZ1 CREB3L1 PPARA NR2F6 TFAP2C MSX2 HOXD3 KLF16 CREB3L2 HEY2 NRF1 NR1H3 TGIF1 RORA PKNOX1 ASCL2 FOXA2 KLF4 BACH2 TFDP1 ZBTB7C MSX1 ESR2 RXRG RXRB SP3 SMAD2 NR4A1 RREB1 ESX1 EGR4 TCF3 HNF1A GLIS2 SP2 EGR2 LBX1 HES5 KLF1 TFAP2A TP53 DLX6 CTCFL

Column: 41419_2021_3973_MOESM3_ESM.xlsx-Sheet1-Unnamed_3
Caption: only MYC as the key transcription factor regulating WDR4 expression (Fig. 5A and Table **S6**)  Supplementary table S6
Genes (263): EBF1 ZNF592 SMARCE1 ZNF740 ZNF366 TAL1 TEAD4 CHD2 JUND ZNF579 SKIL ZBTB48 DIDO1 SP1 NKRF ESRRA KDM1A CEBPB NFIL3 USF1 RBM39 KLF8 HBP1 ZBTB40 SP3 KLF9 RUNX3 MNT NR2F1 JUN CREM CBX1 SIN3B KLF1 SP2 TRIM24 GABPB1 MTA3 KLF5 MLX CEBPG ZSCAN29 ZNF687 ATF3 ELF1 EMSY NR2F6 ZBTB8A ARNT IKZF1 BRD9 GMEB2 ZNF692 ZNF207 BRD4 CBFB HDAC1 ZXDB ZBTB49 ZNF217 ZNF580 ZHX2 ZSCAN23 NFE2L2 TARDBP MBD2 CHD1 HLTF ZKSCAN1 ZNF146 ATF7 IKZF5 HCFC1 ZNF707 NFYC SUPT5H CTBP1 SIN3A ZNF395 RAD21 CBX3 RB1 MAZ ZBTB2 ZBTB20 DPF2 ZSCAN5A ZGPAT ZFX RERE NFRKB NR2C2 E2F1 TEAD1 SMARCA5 NR2C1 KAT7 TRIM25 MAX USF2 GABPA ZNF24 XRCC5 TBL1XR1 ZNF335 GTF2A2 ZBTB17 RFX1 HMBOX1 ARID3A ZFP37 IRF3 HNRNPL ZBTB26 STAT1 BHLHE40 PRDM4 NFIB MGA RBAK PHF8 ZNF143 SPI1 ZBTB25 FOS ZEB1 ID3 KLF6 REST AFF1 CTCF NUFIP1 ZNF398 ZNF584 MTA1 TCF12 ZNF221 MBD1 ZNF629 YY2 ZBED1 GLIS2 RELB GATAD2B ZNF189 FOXA3 ZBTB1 TAF9B ELK1 RUNX1 TRIM28 ZNF423 ZNF639 RXRB RAD51 NCOR1 ZBTB33 ZHX1 PML KDM5A MIER3 GATAD1 E2F5 ZBTB7B HSF1 POU5F1 BCL11A KLF16 HNRNPH1 ZNF324 ZSCAN4 TAF1 ZNF2 SMAD4 ATF1 MXD4 ZIC2 CSDE1 L3MBTL2 KMT2B ZEB2 MLLT1 PATZ1 GATAD2A ZNF384 ZSCAN21 YY1 ARID4B FUS NBN ZSCAN26 DRAP1 NCOA1 ZBTB10 SMARCA4 KAT8 NRF1 NFATC3 HDAC2 GTF2F1 MYC ZNF704 TBP RXRA RCOR1 ZNF610 ZNF623 MXD3 BACH1 TAF7 ZKSCAN8 EGR1 KLF17 ETV4 HDAC8 FOXK2 E4F1 ZNF316 DMAP1 EGR2 ATF2 ZNF184 IRF2 GTF2E2 RNF2 CBFA2T2 ZNF600 NONO ZBTB11 ZBTB21 SP7 THAP11 ZNF513 ZNF10 BCOR SAP130 TGIF2 LEF1 GMEB1 MEIS2 PRDM10 PKNOX1 ZFP69B POLR2A ZNF660 TFDP1 ZBTB7A LARP7 SMAD5 ETS1 TRIM22 BRCA1 EP400 SIX5 ZFHX2 RBFOX2 GLIS1 POLR2B KHSRP ZNF121 MTA2 HDGF CREB1
